Paper: PMC8006349
Gene lists read by software from the paper's tables and supplementary files (Rummagene). Names were converted to human gene symbols, whatever the organism studied; row order is not kept.

Column: fonc-11-602712.nxml--Gene_name
Caption: proteins and hFXR1p (UniProtKB-P51114), which interacts with two significantly differentially expressed proteins (Figure 5A, **Table 2**)  Comparison of nodes and highly connected proteins in the PPI in two databasesIFI16CAPRIN1G3BP2G3BP1KHSRPFOSBFOSUBAP2LFXR1CEP55KIF2CKIF18BANLNPRC1RACGAP1
Genes (15): ANLN, CAPRIN1, CEP55, FOS, FOSB, FXR1, G3BP1, G3BP2, IFI16, KHSRP, KIF18B, KIF2C, PRC1, RACGAP1, UBAP2L
